Paper: PMC6543445
Gene lists read by software from the paper's tables and supplementary files (Rummagene). Names were converted to human gene symbols, whatever the organism studied; row order is not kept.

Column: Table_2.docx-0-Gene_Name
Caption: were verified by the TTD and DrugBank databases for further analysis. Figure 1 and **Supplementary File S2**  Click here for additional data file
Genes (9): ABL1, BACE1, IGF1R, KIF11, MET, MMP3, SIRT5, SRC, THRB
